Paper: PMC7779015
Source: Rummagene, which extracts columns of genes from supplementary tables. Genes are given as human symbols even where the study used another organism, and not in the table's order.

Column: gkaa831_supplemental_file.xls-Negative-Unnamed_1
Caption: for the 1667 positively and 354 negatively correlated genes with tRF-5024a were shown in **Supplementary Table S1**  Click here for additional data file
Genes (1651): EVC2, PRKD3, WWTR1, SCN7A, KLC1, MARVELD1, GRIA3, SELP, EPCIP, CORO2B, ITSN1, CILP, ARID3B, LCN6, KLF8, ANGPT4, KMT2A, TSPAN7, NTRK1, RDH5, RASIP1, THBS1, EML1, CDK15, GPRASP1, PJA2, MPRIP, STARD8, ARMCX3, KLHL14, KCNA3, TPM1, TNFRSF1B, ASB1, PRDM6, NAP1L3, CCL21, SH3PXD2A, CACNA2D1, FLT4, ZNF532, P2RX1, ACKR5, INPP4A, EMILIN1, ZFP36L2, TSPAN11, ADGRD2, CRHBP, SRPX2, TMEM204, HSPA12B, TRANK1, ABI3BP, TSHZ3, KLHL4, ANK2, PI16, NLRX1, CHD9, YLPM1, IQGAP2, EHBP1L1, PHYHIP, PELI2, THBD, RAPGEF3, GOLGA8R, IL4R, GNG7, ITGA5, KCNJ12, NID1, PIK3R5, LRIG3, RBM7, ATXN1, EBF3, GOLIM4, CCDC152, MAPKBP1, FES, MYCT1, PKD2, SLC5A4, RPS6KA3, FIGNL2, ZXDA, MAFB, MSRA, IGF2R, CHL1, PRICKLE1, PLEKHG3, IFFO1, PAK3, RHOBTB2, SSH1, COL6A6, FLCN, HDAC3, EDNRB, ADAM33, CHD3, RIPOR2, PEAK1, PDGFRB, DNAH10, RFTN1, GSDME, TRPM6, FBXO31, ALX4, CCDC93, GCN1, CRMP1, OLFML2B, FLNC, ECSCR, PLCL2, ARHGAP20, ZNF697, OLFML1, PRKG1, MYH3, MME, COL18A1, LRRN3, EOGT, COLGALT2, GYPE, BMP8A, TBX18, PCDHGB2, CYP7B1, CAVIN2, EPB41L4A, TACR1, TMEM273, XKR6, MAMDC2, TNS3, FGF7, TXK, AFF2, TMEM119, KCTD16, PIK3CG, ANKRD33B, ME3, PPP1R12B, HOXD9, RASSF9, MRGPRF, MCPH1, FMOD, APLNR, RELN, PURG, SUFU, CCDC69, GRIP2, DIXDC1, PCDHB12, ILK, ELFN1, SLC17A7, GNAL, PCDHGA5, CYFIP1, MEGF8, PTH1R, LYVE1, MMP2, STARD9, ATP10D, SYPL2, WDR11, PCDHB11, KMT2C, MILR1, HELQ, RAPGEF2, ZKSCAN7, PDZRN3, ITGA10, MSRB3, NDEL1, CCL23, PLEKHO2, SOX17, FAT2, MAN2C1, CLEC10A, SEC23A, ABCA8, FAM86B2, SYT11, PCDHGA4, TSPAN32, PKHD1L1, AKAP11, CD300LB, PHF24, PCDHGB7, BICD1, CNRIP1, GRM7, SHOX2, ZBTB47, CHST7, MGAT3, SH2B3, FNDC3A, FAP, LRCH2, LZTS1, SPRED3, LYL1, LORICRIN, WDR86, SGCA, ARHGEF18, ECRG4, GRID1, SLFN12, NISCH, CBLN4, AMPD1, HOXA4, DICER1, COL6A3, SNX33, GNG11, SSTR1, MMP16, CPXM2, SLITRK3, FAM110D, THSD7A, GCSAML, PCDHGA3, EMILIN2, ASTN1, ADCYAP1R1, TRPV2, SLC12A7, SHPRH, FAM124B, VASH1, CHTF8, SCG2, CCDC82, IREB2, LSAMP, HGF, EXOC3, TLR7, PPP2CB, PLCB2, AKT3, BTNL9, DCHS1, STON1, VPS39, DGKI, LRRN4CL, FLI1, TSPEAR, RBMS2, MAB21L1, GALNT17, MAP1LC3C, PTPN21, RGS12, SLCO1C1, ADGRE2, GIPC2, ETS2, ZBTB40, LRRTM2, LAMP5, XKR5, PDGFRL, ADGRL2, CX3CR1, PNPLA6, FBN1, TMEM278, CCDC8, C7, ENG, MEOX1, LURAP1, TCEAL5, LOX, TPO, TJP1, AASS, SLFN11, LEFTY2, CALHM5, NRROS, CCDC200, C1QTNF6, CPVL, FLRT2, NRP1, RASGRP4, SZT2, BCHE, CACNA1G, JAM3, TMEM132E, PRKCA, MAP1B, ARHGAP31, AKAP13, CTIF, PRDM5, RGS13, ADGRF5, RGP1, PLSCR4, TRABD2B, LAMC1, HOXA9, MFHAS1, ARHGEF15, TP53BP1, PRSS12, FRMD3, MTMR10, PDE4D, PDLIM2, MCTP1, ZNF618, RORA, PCDHGA6, DOCK1, TTC28, PID1, ARHGEF17, ERC1, RNF217, ZNF843, HHIPL1, IRAG2, VIPR2, KCNS2, RNF111, P3H1, CHMP7, SPRY3, FOXF2, TPSAB1, RNF216, RNASE7, RNF150, TAL1, AZIN2, SGCD, AFAP1L1, ZNF677, NOD1, LIMS2, GPR78, HTRA1, TACC1, UNC79, CHRFAM7A, PAQR8, UBR4, PDE10A, ANKFY1, ACKR1, HOXD3, RIPK1, ARHGAP28, JPH4, MVB12B, GXYLT2, PDE1C, ZNF641, FHL1, ADAM22, HOXD8, PHLDB2, ATP1A2, DMWD, TMEM255B, GDF6, OLFML3, FCER1A, DRD1, NFAT5, PLEKHM3, ADGRL4, KLHL3, RASGRF2, CALCRL, JAM2, ZMAT3, PTGFRN, GOLGA8N, DLL1, SCN9A, GRK5, DMGDH, SYNE1, SCN5A, CRYBG3, GALNT12, DOK6, SCARA5, LAMA2, DAB2, HTR7, EHD2, GLT8D2, SHROOM4, ACACB, DLG4, ATM, HDC, CAPN5, SPON2, PEAR1, TGFB3, SHE, SBK3, NATD1, SRPX, GGT5, PROS1, CLDN11, TBC1D25, RPS6KA2, FHL5, TPST1, ZNF311, ZNF609, PLA2R1, MT1M, CSGALNACT1, SH3RF3, PHYKPL, GSPT2, IL3RA, SIK2, AP5B1, CALD1, LAYN, C16orf86, ZFHX4, PLEKHM1, TDRD10, CYRIA, AGPAT1, GAL3ST4, AMOTL1, GUCY1A1, RNF166, IQSEC3, PLAGL1, LCN10, DELE1, INSYN2B, DPYD, AGMO, WSCD1, ROBO1, LRFN5, MPDZ, FBLN5, EML5, CRISPLD2, SEMA3D, DBX2, DPYSL3, PTPRG, ADAMTS5, FAM171A1, SPARC, ADAM28, MICU3, ZFP92, LRRC55, ARMS2, LEPR, TRMT9B, PCDHGB4, ITGA9, NPR2, FER, CALN1, KLHL33, EXTL3, ZNF407, TTC23, FGD4, DENND2B, TMEM252, TMEM59L, TPCN1, SLC2A3, MKNK1, FAM149A, PDPN, PLXNC1, RCVRN, PTGDR, GPR155, CDC42BPB, LHFPL2, VAMP1, IHO1, PLA2G4A, LRRK1, ABCB4, NOTCH1, STAB1, AGPAT4, CSRNP3, CEP85L, CYTL1, MPEG1, DPYSL2, ABCA6, HOXA3, DNAAF9, FGF2, SLCO2A1, ARAF, CFH, LGI4, BTBD19, MAP3K3, LIX1L, RBMS3, NRIP2, MYO1E, PDZRN4, FLG, NRXN1, PKDCC, ARSJ, UBAP1L, KMT2B, NOTCH4, CAPN3, ICAM2, DIPK2B, POFUT2, PTPN9, ADAMTS12, C11orf21, GPR55, PTGS1, NXPE4, PAPPA2, VILL, RIMBP2, SVIL, MYCBP2, ITGBL1, GNA12, SLC12A4, YAP1, ZNF410, LMX1A, TTYH2, SYT15, FPR1, ABHD16A, FEZ1, LINGO2, TBX15, EDNRA, PLPPR4, USP34, RASSF2, GLI2, FLII, TSPAN18, TGOLN2, PRR5L, CHSY3, ENTPD4, IZUMO1R, ZNF471, HMBOX1, LIF, ZNF660, PCDHGA9, CD33, GPR34, TNFRSF10D, WDFY4, VSIG4, C1RL, ARAP3, P2RY12, CCKAR, FSTL1, GPR161, ADGRD1, NLRP1, ELN, TGFBR2, CPEB1, SETX, MEOX2, KMT2D, MOXD1, ITGA4, CH25H, COL6A2, CIC, GDF10, RAB8B, PALM2AKAP2, PTGS2, AXL, UTS2R, SCN4B, TM6SF1, CPED1, ITIH5, ENPP2, LUZP1, GP5, COL5A3, HIF3A, RIPOR1, GLG1, LYSMD4, AKAP12, KCNT2, PLAC9, PDE3A, XCR1, ROBO4, CD1D, CSF1R, TWIST2, DISC1, TCF12, ZDBF2, ARAP1, TREH, RAPGEF1, CTTNBP2NL, SLC12A6, PDE7B, CYP19A1, ZNF710, ELK3, RIC1, DAAM2, ITGB1, IGDCC4, MYOCD, PODN, HMCN2, SMCR8, FBLN2, NAALADL1, ANGPTL1, LRP10, SNED1, KDM6B, VWF, PHYHIPL, GIT2, EBF2, MYL3, FAM20C, HLA-DOA, ADGRA2, UTRN, CCNDBP1, MCAM, PDE4B, CD34, CTNNB1, LTBP3, IGSF10, NIBAN3, FAM43A, SLC39A13, BOC, PDZD2, LRRC8A, FBLN1, PDLIM7, CRTAP, CLEC17A, DYNLT5, DACT3, ZNF423, TCEAL7, JDP2, TXNDC5, PODXL, CD99L2, RASA3, CD1C, BICC1, MECOM, GPX8, PLCXD3, ANGPTL7, CPZ, PCDHGB6, TENM4, ERG, ZNF892, MFAP4, PLXNA1, ARHGAP23, SBNO2, MFNG, BMP1, ASPA, NEO1, JCAD, SRRM2, KCNA2, SNTG2, GIMAP1, KCNA1, TECTA, PCDHA13, ERVFRD-1, CHST3, GSN, FXYD1, EFEMP2, PIEZO2, ABR, CLEC4G, SLC24A4, NFKB1, C1QTNF7, PROB1, ABCB5, XPNPEP1, ACTN1, SCN2B, TGFBRAP1, PTGER4, MAS1L, PRKD1, ZBED1, MGAT1, KCND2, MMP19, GJA4, ABCC9, ISM1, LMOD1, CPA3, MED22, SPRY1, ADAMTS2, SULT1C4, CCN2, CCDC178, NLRP13, SLC24A1, GRIN2A, WBP1L, DST, SLFN5, CCBE1, LILRA1, HSPG2, RP1L1, DOCK4, MXRA5, NPR1, CASS4, IL18R1, SLC35G2, PLEKHG1, MYOM1, SCARF1, ARHGEF10, COL5A1, OSMR, LOXL4, PRDM2, GYPC, PRDM16, RECK, TLR4, TRAM2, SPNS3, MYH11, SLC16A12, CADM3, YPEL4, NDNF, KIAA1614, EGR1, CLN8, SEC31B, CARD6, COL1A1, CD248, LAMA4, EPHB4, TMEM215, SOCS5, IL1R1, STRIP1, POSTN, DNAH1, RUNDC3B, VSIR, CFI, CD209, SEMA6D, CTSK, CTTNBP2, CACNA1C, PINK1, TULP2, ID3, SOBP, MAP1A, MYO7B, TSSK3, PHKA2, PM20D1, HTR2B, SPNS2, KANK2, PPP1R16B, GAS7, GNG2, LRRC18, KIF26A, LTK, FAM78A, DPT, KLF13, ZFPM2, FNIP2, PNMA2, AKNA, FRMD6, DENND2A, ACSM5, SMAD9, DOP1A, GRAP2, RCBTB2, FXYD7, MMP24, INTS1, NR4A1, PTPRM, HERC2, BNC2, FGD2, FAM219B, CUBN, ZSCAN12, FOXO3B, CREB5, EMP1, ADCY4, HOXD1, HYCC1, CMKLR1, ETS1, BHLHE22, MB21D2, SCN4A, BHLHE41, DNM3, ATOH8, DYNC1H1, LCNL1, ADRB2, PCDH18, ZCCHC18, FOXN3, PARP8, AQP1, TIMP2, AOC3, MRC1, MMP27, TRRAP, CCDC3, CCDC80, PROX1, POLR3D, NRDE2, NOVA2, ADAMTS9, HEYL, TSHZ2, RYR3, BTN3A1, A2M, GABRA2, TMEM132C, FAM162B, PCDHB14, CCDC188, MAGEL2, POU6F1, KLHL36, ARMH4, HOXA6, PDK4, TAC1, ADAMTSL1, PDE1A, ZSCAN23, TNFAIP3, IRAG1, VPS18, MEGF6, GFPT2, MYBPC3, MMP3, GALNT5, CAT, PCDHAC2, CALCOCO1, ANGPTL2, HOXD4, TNXB, ARMCX1, TMEM200A, UBE2Q2, ATP8B4, PCDHGA12, PDE2A, MYO9B, CNR1, KCNJ8, TRIM73, NLRP3, HEG1, ST3GAL2, COL7A1, GFRA2, COL17A1, DDR2, PLEKHG2, CRY2, TNS1, WDR37, XPNPEP2, MMRN1, MYO1F, SYNPO, ZNF578, MYH10, JAG1, TRAPPC10, GRIK1, STK32A, FHIP1B, EGFLAM, FKBP14, KCTD7, SNAI2, BCKDHA, RXFP3, VGLL4, MAP2K5, KHDRBS2, CYTH3, CYSLTR2, GUCY1A2, GEM, VGLL3, ABCA9, DDX39B, ITGA1, SYDE1, PTGIR, HRH2, F13A1, PRAG1, FGF17, INTS10, C3, AKAP9, PIK3CD, RNF38, BTBD9, CALHM2, HERC1, ADGRE1, MMP28, NLGN1, PTGFR, TAMALIN, SNCA, ADAMTS1, SVEP1, PPM1F, ZNF592, EPAS1, ADORA2A, PRAM1, LHFPL6, SLC8A3, F2R, GTF2I, ADCYAP1, TYK2, LUM, TOR4A, SORCS2, TNN, STK40, TAGAP, BMX, ARHGEF40, SRL, OSR1, MRC2, DOCK11, TMEM255A, DCLK2, RAB43, SPRY2, HTR2A, RCAN2, DOCK6, NAV3, CAMK1, DOCK2, ARHGAP30, MFAP3, NBEAL1, KCNAB3, ZNF699, SHANK1, PAPLN, CCR2, EPHA3, LLGL1, FEZ2, KIFC3, HOXA7, GBGT1, PRRX1, GULP1, SSC5D, COL16A1, PLXDC2, TGFB1I1, KIF13A, CDH23, PPFIBP1, BACE1, PTPRB, LRFN3, PGAP4, FLNA, MS4A4E, RNF31, CXCL12, KCNIP1, BEST1, GAS6, OAF, LGI2, ETV5, PLP1, FMNL3, DIP2C, ABCD4, MGARP, SPMIP8, CD93, CMTM1, SMIM3, CRLF2, HAND2, TSKS, PIWIL4, PDZD4, VCAN, SLC17A5, CRTC3, AMPD2, HCFC1, THBS4, SYT6, PCDH9, PLPP7, MICAL1, BIRC6, GJC2, DUSP1, FAM13C, PARVA, ZFP36L1, PTCH2, NR3C1, PIP5K1B, ZBTB38, EIF4A1, SCAPER, GARRE1, MAML2, MMP14, MAF, PJA1, HIC1, PPP1R3B, ANTXR2, ADAMTSL4, RHEX, HDAC4, STING1, PDGFRA, TCN2, ITGA7, P3H2, KIAA1755, FAT3, ZNF792, VSTM4, KCND1, RMDN2, HOXA5, TBC1D2B, HOOK2, CDKL1, IL33R, STAB2, RGS7BP, GFAP, LAMA1, SCN3A, SLC1A7, AAK1, FAT1, DLL4, COL15A1, RXRB, NT5E, LIPG, SLC51B, CDH5, MOB3C, RASL12, FHOD3, EGFR, COL23A1, PRUNE2, ROBO3, LAMB1, SNX29, DHH, FREM1, GALNT15, ADGRF3, TMEM47, GIMAP8, LRRC32, IRX4, NLGN3, SMYD4, IL16, PRRG3, LENG8, KLF12, KLK3, TNFAIP6, ITIH3, ANKS1A, ARHGAP1, ST3GAL3, ENPP6, PLEKHH2, HMCN1, FBXL18, SYNE3, ANKRD44, COL14A1, DLC1, L3MBTL3, AVPR2, FAS, IRF8, KDM6A, SPTAN1, WNT9B, ERVW-1, NPY2R, TSPAN9, MRO, SCIMP, ZNF354C, SPTBN1, HDAC7, PLSCR3, ZEB2, TMEM35B, CPXM1, GRIK5, ZZEF1, FAM13A, HRH1, MADD, ANKRD6, ESAM, LATS2, CLEC1A, KCNC4, NKD2, BMPR2, ECM2, TLN1, PXDN, KCNJ5, ABL1, SUSD1, PCDHGB3, ADAMTS7, ZNF366, LRP4, SNAI3, HIVEP1, RFPL4B, CSF2RB, TLE4, KIRREL1, FBXO39, SH3TC1, TEP1, LRP1, KCTD12, DZIP1L, BMP6, C8orf88, ADAMTS3, PALD1, RGL4, SHF, MEX3B, RASGRP2, TLL1, C1QTNF9, EGR2, CACNA2D3, LCAT, SLC16A7, TMEM140, CLMP, MAN2A1, RAB44, RBFOX2, C1S, ADD3, DCN, NID2, RNF112, TMEM100, ADGRB3, CDC42EP5, ARHGAP42, CAVIN1, CAPN11, COL25A1, GPATCH2L, CDKL5, C14orf132, SCN3B, CD300LG, PRSS35, CLDN15, SPON1, EMCN, JMJD7, MS4A7, CLIP2, NECTIN3, FOXP2, PIKFYVE, LPAR1, BHMT2, SLC18A2, EVC, CHPF2, GPRASP2, SMPD1, GREM2, PSKH1, ALDH1A2, SH3D19, FOLR2, BMPER, IL11RA, ARLN, MAPK14, VPS13C, ARID5B, GLIS1, POMT2, H6PD, TRO, FGD5, CUL7, FAM20A, PRDM11, BTN2A1, DYSF, SLCO2B1, KCTD10, NDST1, PCDHGC3, MEF2C, CHRDL1, BMP2, MASP1, NT5C1A, LRRC70, RFX8, NEDD4, LDB2, SIGLEC6, INMT, PTGIS, SKIC2, PZP, RAB40A, USHBP1, NALCN, ABCA10, IL10RA, PHLDB1, HMG20A, SHANK3, WDR81, DTX1, PDE1B, TICAM2, DENND2C, INPP5D, CSF2RA, PPP1R3G, BMP2K, EBF1, CLEC14A, ZNF846, PLEKHG5, PTGER2, SNCAIP, PABPC5, ACVRL1, PIWIL2, GALNT8, SAMD4A, MACF1, KDM4E, WIPF1, WTIP, MYH4, COL6A1, TCF4, MTMR9, CARD11, NUAK1, PPP2R2A, FXYD6, GRAP, SH2D3C, MMRN2, ANKRD53, CGNL1, TMOD1, PRX, CAPZA2, SFRP4, ZKSCAN4, ATP8B2, KDR, SLFN12L, THSD7B, PLD4, RECQL, TMEM200C, PLXDC1, DPP4, RAB3C, S1PR1, KANK3, TEK, MALL, ERMAP, VIP, TGFB1, PLB1, TEKTIP1, C3AR1, LIFR, TIMP3, PGM5, GRAMD2B, MOCS1, ZBED6, COL5A2, ISLR2, SLIT2, FAT4, NRP2, STXBP6, CPLANE2, AOAH, CSDC2, NEFL, LRRC2, PCDHGA11, PRP4K, PTPN14, PCSK7, INSRR, TIE1, CDC14B, CTSG, MTX3, PKD1, ITM2A, IGF1, NDN, KIF1C, C1R, RAG1, LRP3, CLDN19, CD276, MERTK, ZNF521, VENTX, PAPPA, SORL1, SERPINE1, PAFAH1B1, PCDHGC5, LRCH1, TLN2, COL3A1, PPP3CC, PIAS1, KLHL29, FUT4, GOLGA3, PLEKHM2, FERMT2, DSE, ALOX5, ADAM23, PIK3R6, RUBCNL, LRCOL1, JMJD7-PLA2G4B, BRPF3, TFPI, RHOJ, HSD17B11, PCNX1, TMEM151B, ACAD11, TCEAL2, KIF13B, SMG6, PHACTR1, GLI1, FHIP2B, GPR20, PECAM1, AP2A2, MAN2A2, TMEM266, LOXHD1, GPR146, ZNF106, LUZP2, MYLK4, ROR2, OGN, GATA1, CPNE8, NKD1, PREX2, SPRED1, RGL1, GPR17, SLIT3, SCARF2, PAMR1, TNS2, CD302, GJC1, TENM3, TBC1D19, TCF23, TRPC6, ADARB1, TNNT3, MEIS2, PDGFD, FOXO1, CCN4, PRELP, BACH2, BCL6B, GIMAP6, ZFYVE1, IRAK3, MYOM3, NOS3, CFLAR, ARHGAP6, TSTD2, MYOC, RNF144A, THSD1, DSEL, ADAMTS10, WHR1, SPHK1, PLPP3, ARHGAP24, SYNRG, ALOX5AP, MYOF, NEDD9, PTK2B, SLC2A9, MAML1, ATP9B, IL33, VIT, MEDAG, PLXNA2, SPARCL1, ITGAV, ROR1, NR2F1, ITGA8, KLK2, ENTPD1, CNKSR2, PLXNA4, SSPN, SEMA5A, DPEP2, LTBP4, NRXN2, KSR1, PCDH12, CAV1, CYGB, NHSL2, SLC7A3, RUNX1T1, AOX1, CCN3, AFAP1, ANO6, DUSP22, LDLRAD2, INPPL1, PCDHB15, EPB41L2, INPP5B, STK10, MAP3K14, ZCCHC24, GIMAP5, PENK, SMAD1, F10, FYN, MS4A2, LTBP2, DDX3X, NR5A2, ABCB1, LRRC4B, ZEB1, FGF9, CUL9, MINDY2, ITGB3, GAB3, ADH4, NCKAP5L, IGFN1, FGL2, ART4, FILIP1, SH3PXD2B, SLC9A9, PRDM8, TMCC3, TRIO, COL1A2, CMA1, ATRX, CYTH4, KLHL6, LCA5, CPA1, S100Z, ARPC4-TTLL3, TANC1, CACHD1, KRABD2, RALGAPA2, STX1B, GDF7, METTL24, CLCN6, CLIC5, BCL9L, PCSK5, MINK1, CR1, MMP23B, USP22, SORBS1, CELF2, ADCY7, TBC1D8B, JAML, SPTA1, RFTN2, NEURL4, GOLGA8M, ADAMTSL2, TECPR2, HMGXB3, CTDSP2, HSPB7, TK2

Column: gkaa831_supplemental_file.xls-Negative-Unnamed_2
Caption: for the 1667 positively and 354 negatively correlated genes with tRF-5024a were shown in **Supplementary Table S1**  Click here for additional data file
Genes (1495): CMTM1, PCDHGA5, MTMR10, ACACB, MECOM, PIAS1, CALN1, PTGDR, CTNNB1, ANO6, ADGRL4, GRAP2, LCN10, OGN, PDE1A, PLXDC1, AOAH, KCTD16, ARAF, FGF9, CNR1, GPATCH2L, EPB41L4A, IGF1, BHLHE22, PELI2, IL1R1, MYOM3, MYH10, SPARCL1, CALD1, KIF13B, CRMP1, SYNE1, DIPK2B, VSIG4, NR2F1, PCDHB12, TEKTIP1, PTH1R, LRIG3, ITSN1, HMBOX1, EPHA3, STRIP1, PHYKPL, FGF17, MICU3, FRMD6, DCN, BHLHE41, AKAP12, ZFYVE1, ADORA2A, SLC9A9, TMEM255A, CYP19A1, OAF, LRRC2, MRC2, LMX1A, CHRDL1, GRIN2A, AOX1, MYH3, FES, MOXD1, SCIMP, SCN9A, EXTL3, MYCBP2, EVC2, MAMDC2, ZNF843, TMEM200C, KLHL33, SIGLEC6, MB21D2, ANKRD44, TRAM2, ATP8B2, KCTD7, ITGA9, COL25A1, NOTCH1, ADGRF5, GALNT8, VIP, TTYH2, TSSK3, CLDN19, EBF3, PRDM6, SGCA, CREB5, TBC1D2B, RXRB, ZNF423, FBXO39, SULT1C4, ARHGAP28, CLMP, DZIP1L, COL6A1, RPS6KA2, EBF2, PXDN, CTDSP2, COL14A1, NALCN, HOXD9, EGR2, LTBP4, ZNF366, GPR55, PDZRN4, CUL7, SLC17A5, ADGRE2, L3MBTL3, CSF2RA, PCDH12, MRC1, MS4A2, LYVE1, THSD7A, NLRX1, RPS6KA3, FYN, CGNL1, SIK2, SSTR1, LAMA1, NECTIN3, LCAT, PDE10A, NRIP2, SMIM3, TP53BP1, GOLGA8M, ZFHX4, GPR161, KDM4E, SYT15, TMEM119, SCARA5, HTR2A, MAP1LC3C, RFTN2, SBK3, SEMA6D, ZSCAN23, SHANK3, ASB1, PLXNA4, KCNC4, PENK, FNDC3A, NOVA2, TECTA, RAPGEF3, PROX1, SLIT3, SRPX, RDH5, CCN2, UBR4, CYGB, PAPLN, MEOX2, LILRA1, MMRN2, LRRC32, ARAP1, SMAD1, EHBP1L1, EMILIN1, GRIP2, MKNK1, GLT8D2, LHFPL6, PPFIBP1, CHTF8, AFF2, ZNF407, FGF7, LRFN5, NR4A1, TIMP2, RAPGEF1, HDAC7, TNFRSF1B, MSRB3, TSPAN11, TTC28, FAM13A, DELE1, CARD11, ITGB1, ST3GAL3, RAB40A, ADAMTS5, C1R, APLNR, TNS3, TMEM35B, KRABD2, MYLK4, CCL23, SH3RF3, PTPRM, DENND2C, TBC1D19, ADAMTSL2, NRXN2, HSD17B11, RNF31, IL33, ASPA, DPP4, DST, RAB44, KHDRBS2, MYO7B, DDX39B, FCER1A, PKD1, ENTPD4, KMT2D, MYO9B, EIF4A1, PCNX1, SLC35G2, COL1A2, BMP6, ERVW-1, IQGAP2, PLP1, EDNRB, P2RY12, FEZ1, CORO2B, SLCO2B1, GDF10, NAV3, ESAM, ACVRL1, NCKAP5L, TRO, FNIP2, PPP2CB, ITGA4, PCDHGC3, PRKD1, FGD4, SLCO1C1, PRRC2B, ITGBL1, ARHGAP23, COL23A1, PLA2R1, SYNRG, PRRG3, GCN1, CYP7B1, SCN4B, GUCY1A2, GXYLT2, LRP10, BMP8A, ZKSCAN7, WHR1, TRABD2B, PCDHGB2, JCAD, PDE1C, WDR11, TBC1D25, CCDC69, MS4A4E, AKT3, LIPG, FOXN3, PRICKLE1, GRIK5, RUNDC3B, PCDH9, GALNT5, CDK15, RHOJ, PODXL, PLCL2, S1PR1, RCBTB2, GIT2, TTC23, LMOD1, RUNX1T1, USHBP1, AQP1, KMT2B, TGFB3, TECPR2, RIPOR2, MYH4, ADGRA2, PNMA2, LUZP1, KDR, NLRP1, FMNL3, F13A1, SHE, SCN4A, SH3TC1, ANGPTL1, ACSM5, TJP1, HOXD8, FGD2, PHYHIP, VIT, FAP, CDKL5, ZNF609, CAPN11, PTPN21, ATM, MMP24, PIKFYVE, DDR2, IZUMO1R, PLPP3, PTGS2, ZNF521, ZEB1, PPM1F, TRIO, CLCN6, CDC42EP5, AKAP11, WTIP, EGFR, ZNF106, SYNPO, CHSY3, PCDHGA4, PINK1, ZXDA, SHROOM4, DOCK6, ERC1, MYOCD, FLNC, ZKSCAN4, PALM2AKAP2, LDB2, RFX8, TMEM215, CHST3, DGKI, FLRT2, PKD2, FGL2, PPP1R12B, GPX8, SSH1, ISLR2, CRY2, JPH4, CMA1, GSDME, MYL3, CDH5, PRRX1, LAMP5, PODN, ARMH4, TFPI, PRSS35, ATP1A2, ZNF578, PJA2, AP2A2, FAM78A, KLHL36, CCDC188, DYNLT5, DMWD, FHOD3, CYSLTR2, GEM, TNS1, HYCC1, TRMT9B, KLC1, SLC12A6, CSF2RB, NR3C1, KANK3, GJC2, P3H1, PRELP, ARSJ, PRDM16, LSAMP, HMCN1, ANK2, CUBN, TRANK1, IREB2, NDEL1, GOLGA3, COL16A1, PRUNE2, NDN, IRF8, KLK3, XPNPEP2, RBMS3, SRL, ZFP36L1, LCN6, LCA5, SLC5A4, TGFBR2, DPYD, AKNA, GNG11, ITGA8, PCDHAC2, TSPEAR, GARRE1, KMT2C, PDK4, FAM20A, SLC1A7, RNF166, ZNF710, RNF217, GLI2, RASGRF2, MED22, EML5, ARID3B, AGPAT1, PDGFRL, NLGN1, ABCB5, EGFLAM, ALX4, HIF3A, HSPG2, ADGRE1, FREM1, ABL1, PPP2R2A, TWIST2, MMP28, CMKLR1, ABCB4, YPEL4, IGSF10, THSD7B, GOLGA8N, KCTD10, FBLN2, ADGRB3, MOB3C, GFAP, HEYL, PTPN9, INPP5D, SCN3B, DICER1, RCVRN, BTBD19, ADCYAP1, PAK3, CARD6, SUFU, SNCA, ADAMTS10, EFEMP2, NKD2, RAG1, LIFR, EPCIP, VPS18, ZFP36L2, PCDHGA3, PTGER4, LRRTM2, ELFN1, CDC14B, CHMP7, CIC, BCL9L, SH3D19, PDGFRA, ITIH5, ZNF354C, CHD9, CLEC14A, PDE4D, DENND2B, DDX3X, ANGPTL2, TCF23, TNFAIP3, ABCA9, MYH11, CRTAP, WBP1L, ECM2, TGFB1, KCNJ5, CRISPLD2, ZNF618, TENM4, PHLDB2, SH3PXD2A, ATOH8, KCNJ8, IRAG2, GPR34, ROR2, KCTD12, SPARC, KLHL4, HAND2, CILP, TLE4, TBX15, CCDC80, IQSEC3, ZNF532, CAV1, BMPR2, RIC1, CPZ, CHRFAM7A, MCPH1, LYSMD4, PCDHGB4, IL10RA, HDAC3, MEIS2, MEF2C, CH25H, NHSL2, PIWIL4, SERPINE1, NOS3, KIFC3, FGD5, ADAM33, GIMAP6, CD99L2, COL6A2, DACT3, SHOX2, KLF12, HMG20A, SNX33, DCHS1, EGR1, FXYD1, TNFRSF10D, SLFN5, COL6A3, PNPLA6, ZNF677, GIMAP1, ZNF471, STARD9, VILL, RHEX, EBF1, ROBO1, NDST1, CXCL12, PROB1, CD300LG, COL15A1, IL18R1, DYNC1H1, MACF1, SH3PXD2B, RAPGEF2, MSRA, PTGS1, GIPC2, GRM7, MAML1, MALL, FHL5, CALHM5, TMEM252, CX3CR1, DLG4, BRPF3, MVB12B, FAM171A1, MICAL1, LRRK1, CYTH3, ACTN1, HLA-DOA, LRP1, CCDC152, FMOD, MYOF, PROS1, HOXA4, KLF8, NEDD4, GP5, NISCH, GLI1, VASH1, POMT2, CAVIN2, ENTPD1, GRID1, SPON2, LGI4, RGL1, LTBP3, TMEM204, ANGPTL7, RFPL4B, LGI2, UBE2Q2, SEC31B, TMEM100, TREH, STAB2, POLR3D, AZIN2, LRCOL1, ZNF699, TACR1, BICC1, TMEM255B, POFUT2, NOD1, SORBS1, RBMS2, CAVIN1, GRIA3, DENND2A, HELQ, KCNT2, FEZ2, SLITRK3, TRRAP, RNF38, ERG, TSPAN7, MAP3K14, PDLIM7, FBXO31, MFAP3, C3AR1, PPP3CC, GNG2, MMP3, AXL, TMEM200A, IL33R, MT1M, INMT, CASP12, SLCO2A1, AAK1, SNED1, JMJD7-PLA2G4B, LRRN3, PARVA, PAPPA2, NRDE2, TMEM140, DNAAF9, NRXN1, NRROS, MAN2A2, RORA, ZNF846, STARD8, GAS7, PLXDC2, P2RX1, HSPA12B, LRRC70, CTTNBP2, CAT, WDR37, LPAR1, ARHGEF17, SCN3A, FLNA, SPRY3, GLIS1, PLPPR4, CACHD1, ZZEF1, PLAGL1, HTR2B, MINK1, SLC16A7, LEFTY2, ETV5, COL5A2, PDE7B, DPT, SLC24A4, SOCS5, CHD3, SLIT2, DCLK2, ENPP2, TPST1, TYK2, TMEM132C, KCNA2, KIAA1614, MAPKBP1, PLCB2, IRX4, CBLN4, GJC1, FERMT2, FBLN1, PIWIL2, FLT4, KCND1, ZFPM2, TSPAN9, AOC3, CAPN5, ZCCHC18, DIP2C, FPR1, TPO, ITGA7, IL3RA, GPR78, MME, RGS12, VCAN, FLII, AFAP1L1, KIRREL1, MAS1L, CNKSR2, NFAT5, MAN2A1, MRO, TRAPPC10, CYRIA, KLHL14, MPDZ, HSPB7, FOLR2, PCDHA13, FBLN5, FHL1, SPTA1, SORL1, COL18A1, LAMA2, GPRASP2, LAMA4, CD248, C1QTNF6, TNS2, STK32A, UNC79, PIP5K1B, ADCYAP1R1, FAT1, INTS10, TNFAIP6, TMEM151B, RELN, MCAM, IRAK3, PCDHB14, LINGO2, PLEKHM1, PRP4K, NDNF, NBEAL1, CPEB1, PGAP4, ADGRL2, HRH1, BTN2A1, PDE2A, LLGL1, MFHAS1, SCAPER, SRRM2, ERVFRD-1, TSHZ3, HOOK2, INSRR, CR1, DSEL, PTPRG, HMGXB3, RNF144A, CAPZA2, CELF2, ADAMTS9, HTRA1, GRK5, IGF2R, TACC1, CSDC2, IHO1, ICAM2, ARHGAP6, PTGIS, ADAMTSL1, RALGAPA2, KIF26A, USP34, DPYSL2, RASSF2, FAT3, PREX2, SPNS2, RFTN1, CCNDBP1, TPM1, NRP1, PIK3R6, GUCY1A1, CTTNBP2NL, RASGRP2, NKD1, VGLL4, RASA3, LAMC1, CD276, RUBCNL, ANGPT4, TNXB, CSF1R, PDGFD, VENTX, SHPRH, ATRX, GAS6, SH2D3C, NPR2, PECAM1, DBX2, NAALADL1, SEMA3D, COL3A1, CEP85L, ELN, TCF12, CD300LB, CDH23, RNF111, DOCK11, FAM162B, MEGF8, ABCA6, CLN8, CTSG, MYO1F, TAMALIN, ARHGEF18, DRD1, TBX18, RECQL, GULP1, CYTH4, NFKB1, ATP9B, SEMA5A, PTGER2, SLC18A2, OLFML1, PI16, FSTL1, ZEB2, ADAMTS2, ADAMTS7, TSHZ2, MAN2C1, PM20D1, TMOD1, TMEM47, BOC, PLEKHG5, DLC1, FAM86B2, GPR155, PLPP7, CALCOCO1, TCF4, CLEC17A, CAMK1, MPEG1, PCDHGC5, ROR1, ARHGAP20, CCDC178, ABCA8, ADAM22, CCDC3, FAM149A, PLD4, JAM3, SH2B3, TM6SF1, PEAR1, RNF216, MOCS1, ITGA10, POU6F1, ABCB1, PLB1, FAM124B, GTF2I, KIF13A, LATS2, CLDN15, KLHL6, GALNT15, BTBD9, BCKDHA, FAM13C, MAPK14, FOXP2, ACKR5, DTX1, WSCD1, PRDM5, SYPL2, ZBED6, GGT5, SLC2A3, GALNT12, ARLN, HIVEP1, ARHGAP24, GNAL, PLCXD3, ANKRD53, LAMB1, GREM2, SEC23A, XPNPEP1, RMDN2, PLEKHM2, PHKA2, BACE1, SPTAN1, SFRP4, ANKRD33B, PGM5, KSR1, SCN7A, ATP10D, FOXO1, DHH, DPYSL3, MEOX1, IRAG1, TGFB1I1, SMPD1, PLEKHG2, SLFN12L, ZNF592, SYT6, BHMT2, HCFC1, SPRED1, FBN1, TBC1D8B, C8orf88, PDE3A, XKR5, RASL12, DOCK2, PLEKHG1, KCNAB3, ROBO3, VPS13C, KCNJ12, NLRP3, CLEC10A, SGCD, WWTR1, PDPN, PHYHIPL, GPR20, VIPR2, SVEP1, GALNT17, EPB41L2, PZP, CYFIP1, DMGDH, MADD, AMOTL1, CLIC5, A2M, PHF24, RGL4, KMT2A, ARMCX1, PABPC5, GDF6, HRH2, PIEZO2, DOCK1, FOXF2, CLEC1A, KCND2, MYOM1, TEK, CCR2, PAPPA, PLXNC1, AASS, EXOC3, EOGT, HGF, BACH2, VGLL3, POSTN, SCG2, EMCN, DAAM2, TSPAN18, USP22, MINDY2, AKAP13, ALDH1A2, PDZRN3, RASGRP4, JMJD7, MAP1A, MGARP, HEG1, MMP23B, C1RL, MCTP1, LEPR, OLFML3, RIMBP2, SPTBN1, PLXNA2, INPP4A, COL6A6, PLEKHO2, FAM110D, RAB43, MAF, ARMCX3, PCSK5, CSGALNACT1, TMEM273, BTNL9, ART4, ARHGEF10, SPRY1, PRDM11, LTK, ASTN1, MMP14, ABCC9, ADCY4, ARAP3, ADCY7, JAML, LHFPL2, CHPF2, AGMO, GIMAP8, CCDC82, LRRN4CL, ARMS2, AFAP1, ID3, SLC7A3, IL16, FER, RNF150, PKDCC, MXRA5, TGOLN2, GPR17, MAP3K3, PTK2B, PRDM2, MMP2, MAB21L1, ANTXR2, VWF, SSC5D, PDE1B, CCKAR, CPXM2, DNAH1, PRKG1, EDNRA, CACNA1C, PTPRB, VPS39, PLA2G4A, SPNS3, INPPL1, ACKR1, INSYN2B, ABCA10, SLFN11, DPEP2, TPSAB1, MASP1, LOX, ADAMTS1, ABHD16A, TRPV2, ALOX5AP, CACNA2D3, LOXHD1, SMAD9, CRTC3, SMCR8, PRKCA, ADRB2, ARHGAP30, XCR1, PRAM1, DIXDC1, MAP2K5, VAMP1, SNTG2, CD302, NRP2, NLRP13, FRMD3, GCSAML, PJA1, IGFN1, CPED1, RBM7, SHF, EMP1, CALCRL, ALOX5, NR5A2, CADM3, RHOBTB2, BMP2, SNX29, ZSCAN12, TPCN1, LRP4, JAM2, TAL1, C1QTNF7, AKAP9, MS4A7, FAT2, SZT2, KCNIP1, MMP27, PLAC9, XKR6, PSKH1, AVPR2, TRPC6, MFNG, UBAP1L, CCDC8, DOP1A, NLGN3, HDAC4, SYNE3, TSTD2, CYTL1, S100Z, PHLDB1, MMP19, MMRN1, ARHGAP42, PCSK7, LENG8, ADAM23, IL4R, DUSP22, FGF2, BMX, CCBE1, CTSK, PRKD3, ETS2, FILIP1, MEX3B, KIF1C, JDP2, TULP2, PTGFRN, ARID5B, ST3GAL2, CACNA1G, ZNF410, CFLAR, LRCH1, MPRIP, GYPE, TENM3, GABRA2, NATD1, ZBTB38, ATP8B4, SVIL, SKIC2, RAB3C, CCN4, ITGA5, DAB2, ADGRF3, GLG1, CLIP2, ERMAP, GIMAP5, ARHGAP1, FBXL18, PDZD2, DSE, SMYD4, GAB3, PCDHGB3, MEDAG, C1QTNF9, MERTK, TXK, ZNF660, NEDD9, NPY2R, EML1, AP5B1, LRRC8A, CD33, ENG, GATA1, C1S, PDLIM2, ITIH3, CD209, ANKFY1, WNT9B, LRCH2, TAGAP, ABI3BP, HIC1, CALHM2, SCN5A, BICD1, TMEM278, INPP5B, TLL1, PID1, OSMR, NXPE4, KCNA1, PLSCR3, CACNA2D1, SLC12A4, MAP1B, NUAK1, SLC16A12, LIMS2, ARHGEF40, SETX, FHIP2B, C3, CNRIP1, JAG1, DNM3, ACAD11, ARPC4-TTLL3, C14orf132, TCN2, CASS4, PCDHB15, COL17A1, CRHBP, BNC2, TMEM132E, ITGA1, ZNF792, TSKS, CD1C, SPMIP8, DISC1, ADD3, PAQR8, PCDH18, AMPD2, ABR, ITGB3, PURG, HERC2, ZDBF2, TLN2, SSPN, FAT4, PLEKHH2, RNASE7, TMEM266, HERC1, SHANK1, SAMD4A, CPVL, CPA3, TIMP3, MMP16, CHL1, NAP1L3, PHACTR1, CPXM1, MILR1, HOXA5, HDC, PDGFRB, OSR1, CPNE8, TCEAL7, TRPM6, MGAT1, VSIR, STING1, RIPOR1, ETS1, IL11RA, DOCK4, CCDC200, ABCD4, PAMR1, GJA4, BIRC6, KIAA1755, TMCC3, KCNS2, EPAS1, LRFN3, FAM219B, MTX3, LOXL4, RGS7BP, COL7A1, GOLIM4, PLEKHM3, SPRY2, DOK6, RBFOX2, RAB8B, SMG6, STXBP6, ANKS1A, BMPER, TEP1, SPHK1, SLC8A3, TK2, SUSD1, AGPAT4, PPP1R3G, CHST7, TIE1, LTBP2, KLF13, KDM6A, SPRED3, GPR146, PDE4B, RYR3, GNG7, SBNO2, ZNF311, LRRC55, ADAM28, ZMAT3, PLEKHG3, YAP1, RCAN2, VSTM4, SLC17A7, SCN2B, THBS4, ADAMTS3, BCL6B, PLSCR4, GOLGA8R, CSRNP3, GBGT1, GRIK1, MGAT3, EMILIN2, OLFML2B, HMCN2, SYDE1, PTCH2, STON1, PPP1R16B, WDFY4, NEO1, SRPX2, KDM6B, ME3, CDC42BPB, ADGRD1, LCNL1, GFPT2, FXYD6, FHIP1B, CAPN3, DNAH10, MAML2, PRX, ZNF641, ADH4, HOXA7, BTN3A1, CUL9, COLGALT2, NT5E, GFRA2, YLPM1, GRAP, MYCT1, CCDC93, ARHGEF15, ITGAV, PAFAH1B1, RXFP3, SLFN12, GNA12, PCDHGA6, PLXNA1, GSN, KLHL3, THSD1, PARP8, PCDHGA11, ZNF697, GSPT2, RASSF9, PTGFR, TRIM73, MEGF6, HHIPL1, C16orf86, UTRN, SLC39A13, KLK2, WDR81, SNAI2, BMP1, LZTS1, PTGIR, COL1A1, WIPF1, CLDN11, MYO1E, IGDCC4, SPON1, ADARB1, PEAK1, BEST1, TLR4, LUZP2, HOXD1, GRAMD2B, F2R, FLI1, MTMR9, ANKRD6, SNCAIP, CTIF, RECK, DYSF, ENPP6

Column: gkaa831_supplemental_file.xls-Positive-Unnamed_1
Caption: for the 1667 positively and 354 negatively correlated genes with tRF-5024a were shown in **Supplementary Table S1**  Click here for additional data file
Genes (341): SMIM26, RAD21, EBAG9, ASF1B, RTN3, SS18L2, POLR2G, ATP23, ZC3H3, PRR13, CNIH4, TXNL1, IER3IP1, USP39, PFDN6, SKA3, CCDC34, TMEM60, HSPA1A, MRPL47, TK1, CDCA3, HAX1, ARF1, ATP5MK, PSMF1, SNRPD3, SLC25A17, RNF114, COPS5, SNRPD1, IQANK1, PSMB4, ALG3, RNF7, SOD1, FARSB, STIP1, ESRP1, KIF20A, PABPC1, NDUFA1, ATP5MC2, SLC39A4, BIRC5, SNRPB2, STMP1, SAP18, EIF3E, RPP38, PRDX1, NDUFA6, RAD51C, ARV1, RPL3L, SKA2, ZCRB1, DYNLRB1, TPX2, ADIPOR1, SUPT4H1, EIF2AK1, PCNA, MIX23, RPL30, UQCR10, DKC1, SNU13, GNAS, RNF139, BRIX1, MBD2, MB, NPM1, SET, GNL2, CCDC59, MPHOSPH10, RAB5IF, EIF3H, EIF4A3, KPNA2, SKA1, HGH1, MRPL40, NUF2, PSMG2, EMC2, CCNB1, MRPS23, SNRPD2, ANKRD54, COA3, COX5A, NDUFB9, KCTD5, UBE2N, GEMIN6, PSMB3, PPIA, TMEM52, RBIS, NT5C3A, ARMC1, UBE2C, RAB7A, H3-3A, NDC80, PSMA1, TIMM10, UQCRB, CDKN2D, NFS1, TALDO1, ATP5MJ, PSMD14, RUVBL1, SQLE, FOXK2, HPRT1, NOX1, SNRNP25, TMEM223, CACYBP, RUMY2, NSDHL, TAF12, MRPL3, NDUFAF8, TMEM97, CDC25C, RIDA, RP9, PRAF2, HYLS1, RUMY1, COX7B, GINS2, TOMM40, MRPL18, TFAP4, CENPX, PHF5A, PCBD1, VMA21, NOP16, NR2C2AP, CKS2, NDUFA12, PSMD4, EXOSC4, NOP58, MRPL48, ATP5F1C, MTFR2, EIF6, FOXRED2, SGO1, RRS1, EBP, NDUFAF2, MRPL12, PSENEN, MRPL24, ATP5PD, RPL26L1, AHCY, CENPM, SEM1, POLR3K, C18orf21, PSMD10, NDUFB4, MRPS15, SLC25A39, SSBP1, CENPU, TCEA1, MRPL13, ARL6IP1, RPS24, SELENOK, TBCA, ATIC, UBE2T, CENPS, NDUFB10, AURKA, LTAP1, TLCD1, POP7, SLC50A1, EIF1AD, MYL12B, BLOC1S3, TRMT112, VDAC2, PAICS, PLP2, PDZD11, CYB561, H2AX, NIFK, ELOC, RBX1, MRPS33, ENY2, ATP5ME, DCAF13, TUBG1, JPT1, ATP5MG, COX17, RBMX2, THOC7, C2orf76, SMN1, METTL1, RPL38, NSMCE2, AUNIP, HNRNPC, KNSTRN, POLR1G, RHNO1, HMGB2, PAFAH1B3, SRPRB, DERL1, MRPL58, TIMM23, ERG28, POLR2K, SHARPIN, ATP5MF, NUDT5, CDK1, TXN, NAA10, SNRPG, MTERF3, COMMD7, PTRH2, SMARCD2, AZIN1, ZNF706, MRPL32, COX6B1, MSRB1, PRDX6, DBI, SACK1H, SUMO2, PTTG1, GLRX2, GRPEL1, LACTB2, ERH, PYCR3, COX6C, FAHD1, SNRPA, AHSA1, ANAPC7, KIF18A, TACO1, VAMP8, SNRPF, EIF5A, HSPE1, YWHAZ, COA4, ORMDL2, TXNL4A, MRPL17, RPN1, NENF, JAGN1, COX6A1, PSMA3, SLC35B1, TPD52, APOO, ZWINT, EIF1, HNRNPAB, VDAC1, RNF181, MORN2, GGCT, SNRPE, NEK2, EMC3, METTL26, CDKN3, GTF3A, CSE1L, EIF5B, PIGU, CHRAC1, CETN2, METTL23, AMZ2, PSMD12, RPL39, SAMD1, RMI2, TIMM9, ENOPH1, MRPL15, ACOT13, SLC25A10, COX5B, BCAP31, ATP5PO, ATP5MC1, CYC1, UQCC6, BUD31, VCF2, BANF1, SLC1A5, MPV17L2, NAA20, ABHD12, NDUFV2, SIGMAR1, NDUFA8, NDUFB1, TMEM50A, SAC3D1, ATP5F1E, HSPD1, YDJC, NME1, SLBP, PSMC5, PFDN4, PA2G4, CHCHD4, RPL36A

Column: gkaa831_supplemental_file.xls-Positive-Unnamed_2
Caption: for the 1667 positively and 354 negatively correlated genes with tRF-5024a were shown in **Supplementary Table S1**  Click here for additional data file
Genes (296): SLC35B1, PSMA1, APOO, CYB561, SELENOK, EIF3H, GNL2, BLOC1S3, VMA21, RAD21, SKA3, KNSTRN, KIF20A, NDUFB9, GTF3A, TCEA1, UQCRB, FAHD1, USP39, METTL26, FARSB, LTAP1, GNAS, TACO1, NDUFA12, SNRNP25, DCAF13, VDAC2, LACTB2, TAF12, CNIH4, SSBP1, RMI2, ATP5MC2, HSPD1, PAFAH1B3, ATP5PO, COX6B1, TALDO1, SAMD1, SAP18, CYC1, UBE2T, RPN1, YWHAZ, VCF2, RAD51C, COA4, PPIA, MYL12B, NDUFV2, ATP5F1C, MT-ND1, RUVBL1, NEK2, TUBG1, COX5B, PFDN6, MB, SNRPD2, ELOC, RPL38, MTFR2, DERL1, IQANK1, BANF1, SKA1, ERG28, RIDA, EBP, NAA20, RPL3L, SLC1A5, KPNA2, CDKN3, SQLE, MRPL3, PRR13, TOMM40, UQCC6, EMC3, NFS1, PIGU, COX5A, MT-ND3, ARV1, TIMM10, HNRNPC, FOXK2, MRPL48, DYNLRB1, ATP23, IER3IP1, MRPS23, EIF5A, RAB5IF, MRPL32, RTN3, MORN2, CSE1L, NSDHL, CENPX, SMARCD2, ZNF706, CETN2, NDUFAF2, CCNB1, TIMM9, NUF2, NDUFA1, RPL30, ENY2, COMMD7, ATP5MJ, PYCR3, HAX1, SAC3D1, SACK1H, ESRP1, NDUFB10, EIF1, PRAF2, CENPU, SMN1, AMZ2, NDUFA8, POLR1G, PA2G4, MT-ATP6, TXNL1, MRPL12, PSMC5, VAMP8, COPS5, MRPL17, EIF4A3, GRPEL1, ORMDL2, MRPL40, AHCY, RUMY1, MRPL15, POLR3K, SOD1, HMGB2, ATP5MC1, PTTG1, SET, RBIS, TPX2, JPT1, ALG3, MRPL13, TXN, EBAG9, RNF114, BIRC5, AHSA1, BCAP31, ADIPOR1, AUNIP, VDAC1, TMEM223, ACOT13, SNU13, PSMF1, NR2C2AP, NSMCE2, SLC25A17, ANAPC7, ARMC1, MIX23, SLC50A1, MT-CO2, COX6C, PSMB4, EIF5B, TK1, SLBP, PLP2, CENPS, HSPA1A, SNRPD3, SLC25A39, SLC39A4, ATP5MK, C2orf76, JAGN1, SNRPG, MT-ND4L, NUDT5, ARL6IP1, PFDN4, POLR2G, PTRH2, HGH1, MRPL18, NT5C3A, ANKRD54, NDC80, STMP1, CHRAC1, UBE2N, MBD2, RPS24, CENPM, KIF18A, HSPE1, CDC25C, MSRB1, NDUFB4, CACYBP, RUMY2, CDK1, RNF181, ATP5F1E, NOP16, EIF2AK1, DBI, RNF7, SGO1, SNRPB2, SLC25A10, MRPS15, TPD52, COX17, ATP5MF, SKA2, CHCHD4, SRPRB, AZIN1, DKC1, MTERF3, PSMD12, MRPL47, TXNL4A, RAB7A, GEMIN6, PABPC1, NOX1, GINS2, MRPS33, RPL36A, NAA10, ENOPH1, ASF1B, METTL1, EIF1AD, GLRX2, MT-ND4, PSMG2, RNF139, PRDX6, PSENEN, CDCA3, ABHD12, SIGMAR1, HPRT1, COX7B, ZCRB1, SNRPD1, MT-CO1, SEM1, METTL23, PHF5A, NOP58, UQCR10, EIF6, TMEM60, PDZD11, F8A1, PSMD14, PSMB3, ATP5MG, SUPT4H1, PAICS, STIP1, NME1, NDUFAF8, PSMD10, SNRPA, EIF3E, MRPL58, H3-3A, RPL26L1, SUMO2, CCDC34, NDUFB1, H2AX, SMIM26, FOXRED2, RPP38, UBE2C, GGCT, MT-ND2, NIFK
